Paper: PMC12098592
Gene lists read by software from the paper's tables and supplementary files (Rummagene). Names were converted to human gene symbols, whatever the organism studied; row order is not kept.

Column: Table1.xlsx-Sheet1-Unnamed_1
Genes (1035): AAMDC, AASDHPPT, ABHD4, ABI3BP, ABL2, ABRAXAS1, ACADM, ACAT2, ACBD3, ACO2, ACSF2, ACTB, ACTG1, ACTN4, ACTR6, ADAMTS6, ADSS2, ADTRP, AGA, AGAP3, AGAP9, AGR2, AK4, AKAP8L, AKR1B1, AKR1C3, ALDOA, ALKBH7, AMH, ANGEL1, ANGPTL4, ANKRD1, ANKRD26, ANKRD37, ANKRD49, ANKRD9, ANTKMT, ANXA5, ANXA6, AP2A1, AP5M1, APOL2, AREG, ARFGAP1, ARG2, ARGLU1, ARHGAP17, ARHGAP18, ARHGAP22, ARHGDIB, ARL6IP5, ARLN, ARRDC4, ARTN, ASB8, ASPM, ASPSCR1, ATP13A3, ATP2A2, ATP5F1D, ATP5PO, ATP6V1A, ATR, ATRAID, ATRX, AUNIP, B3GALT9, BAG6, BCAS2, BCL2L12, BCL3, BCL6, BDP1, BHLHE40, BNIP3, BNIP3L, BRD2, BRIP1, BROX, BTD, C11orf58, C11orf68, C1R, C1RL, C1orf198, C1orf56, C2CD2L, C5orf24, C5orf34, C6orf62, C8orf82, CALR, CAMK2N1, CAPN1, CAPRIN2, CAT, CAV1, CAV2, CAVIN1, CBX5, CCAR1, CCDC14, CCDC18, CCDC28B, CCDC34, CCDC57, CCDC71, CCDC85B, CCDC88A, CCDC9, CCDC90B, CCN1, CCN2, CCND1, CCND3, CCNE1, CCNE2, CCNG1, CCNG2, CCNL2, CD274, CD44, CD46, CD82, CDC25B, CDC27, CDC34, CDCP1, CDH11, CDIPT, CDK10, CDK2AP2, CDKN1B, CDR2, CEBPB, CEBPD, CEBPZOS, CENATAC, CENPE, CENPF, CENPH, CENPT, CENPV, CENPX, CEP20, CEP295, CEP350, CEP83, CGB8, CGRRF1, CHD1, CHML, CHMP6, CHST11, CHST3, CKB, CKLF, CLASRP, CLGN, CLIP4, CLMP, CLTB, CMIP, CNN2, CNN3, CNPY4, COL12A1, COL1A1, COL5A1, COL5A2, COLGALT2, COQ2, CORO1B, COX20, CPED1, CPM, CPNE7, CRADD, CRAT, CREB3L1, CRLS1, CSAD, CSF1, CSNK1E, CSPP1, CSTB, CTDSP2, CTSL, CTU1, CTXN1, CXCL1, CXCL2, CXCL8, CXCR4, CYP20A1, CYP2R1, DAB2, DARS2, DBF4, DBI, DBP, DCBLD2, DDAH2, DDIT3, DDIT4, DDX28, DDX39B, DEDD2, DEPP1, DGCR8, DHCR24, DHCR7, DHX35, DLC1, DMTF1, DNAAF2, DNAJB9, DNAJC2, DNTTIP2, DOCK5, DOK1, DPM1, DPM3, DSCC1, DST, DTNBP1, DTX2, DUSP1, DUSP12, DUSP2, DUSP4, DYRK2, E2F7, EBAG9, EBP, ECHDC2, EDC4, EEF1E1, EEF2, EFCAB11, EFEMP1, EGLN1, EGR1, EHBP1L1, EHD2, EID1, EIF1B, EIF5, EIF5B, ELMOD2, EMD, EMP1, ENC1, ENO2, ENOSF1, ENTPD4, EPAS1, EPHA2, ERCC2, EREG, ERO1A, ERRFI1, ESD, ESF1, EVI2A, EVI2B, EZH2, F3, FADS2, FAM107B, FAM110A, FAM111B, FAM114A1, FAM131A, FAM162A, FAM171A2, FAM216A, FAM229A, FANCL, FASN, FBLIM1, FBXL15, FBXL6, FBXO28, FBXO32, FDFT1, FERMT1, FGFRL1, FIGNL1, FKRP, FNBP4, FOS, FOSL1, FOXA2, FOXP1, FRA10AC1, FRMD4A, FTH1, G0S2, G6PD, GABARAP, GABARAPL1, GAD1, GADD45A, GADD45B, GAK, GALNT1, GATA2, GATA6, GDF15, GEM, GGCT, GJA1, GLIPR1, GLRX, GLS, GNB2, GNG11, GNG5, GOLGA2, GOLGA4, GOLGA8A, GOLGA8B, GOLGB1, GOLPH3L, GON7, GOT1, GPCPD1, GPR160, GPX4, GSN, GTPBP1, GZF1, H1-0, H1-10, H1-2, H2AC6, H2AJ, H2BC12, H2BC5, HABP4, HACL1, HAS2, HBEGF, HBP1, HDHD2, HELLS, HERPUD1, HES4, HES7, HGSNAT, HIF1A, HILPDA, HK2, HMGCS1, HMGN3, HMGN5, HMMR, HMOX1, HNRNPA1L2, HNRNPA2B1, HNRNPH1, HNRNPH2, HNRNPU, HOMER3, HPF1, HPRT1, HPS3, HPS6, HSD17B11, HSP90B1, HSPA1A, HSPA5, HSPA8, HSPB1, HSPE1, HTATSF1, HYLS1, HYOU1, ICAM1, ICAM5, IDH1, IDI1, IER2, IER3, IFI44, IFI6, IFITM2, IFITM3, IFNAR1, IFNGR2, IFT80, IFTAP, IGFBP1, IGFBP4, IGFBP5, IGFBP6, IGFN1, IKBIP, IL12A, IL13RA2, IL15RA, IL1A, IL1B, IL1R1, IL6ST, IL7R, INAFM1, INSIG1, INSIG2, INTS15, IRF1, IRF2, ISCA2, ISG15, ISYNA1, ITGA2, ITGA6, JAGN1, JMJD1C, JRK, JUNB, JUND, KATNB1, KBTBD8, KCTD5, KDM3A, KHDC4, KIAA1143, KIF20A, KIF20B, KISS1, KLF16, KLHL21, KLHL24, KRCC1, KRT18, KRT19, KRT8, KRTAP2-3, KRTCAP2, KTN1, L3HYPDH, LACTB2, LAPTM5, LARP7, LCAT, LCP1, LDAF1, LDHA, LDHB, LDLR, LENG8, LGALS3, LIF, LOX, LOXL1, LPCAT3, LPCAT4, LRATD2, LRFN4, LRIF1, LRIG1, LRRC14, LSM10, LSS, LTB4R, LTO1, LUC7L3, LURAP1L, LXN, LY6E, LYPLA1, LYPLA2, LYPLAL1, LYRM7, LZIC, MAFF, MAFK, MAGEF1, MAGOHB, MAN2A1, MAN2C1, MANF, MAP1S, MAP2K2, MAP2K3, MAP7D1, MAPK3, MARCKS, MAT2A, MCM4, MCM8, MCRIP2, MED10, MED18, MED7, MEF2D, MESD, MESP1, METRN, METTL18, METTL23, METTL26, MEX3D, MGST1, MGST2, MICOS13, MICU2, MID1IP1, MIDN, MIF, MIS18BP1, MLST8, MMP1, MMP3, MNMIP1, MNS1, MOB3A, MORN2, MOSMO, MOSPD1, MPHOSPH10, MPHOSPH8, MRE11, MRFAP1L1, MRNIP, MRPL18, MRPL33, MRPL41, MRPS16, MRPS25, MRPS28, MRPS34, MSANTD2, MSMO1, MSN, MT-ATP6, MT-ATP8, MT-CO1, MT-CO2, MT-CO3, MT-CYB, MT-ND1, MT-ND2, MT-ND4, MT-ND5, MT-ND6, MT1E, MT1X, MT2A, MTHFSD, MTRES1, MTRF1, MTSS2, MVB12A, MVD, MVK, MVP, MYC, MYEOV, MYOF, MYSM1, N4BP2L2, NACC1, NAIF1, NAMPT, NAP1L1, NBN, NBPF15, NBPF8, NCOA5, NDEL1, NDRG1, NDUFA1, NDUFA2, NDUFAF2, NDUFAF8, NDUFB6, NECTIN3, NEMF, NET1, NEXN, NFKB2, NFKBIA, NFKBIB, NFKBIL1, NFKBIZ, NHERF1, NICOL1, NIFK, NIPSNAP1, NKAPD1, NKTR, NNMT, NOCT, NOG, NOP56, NOP58, NPDC1, NPIPB5, NPLOC4, NPM1, NPM3, NQO1, NR1D1, NREP, NRP2, NSRP1, NT5DC3, NT5E, NTN4, NUF2, NUP54, OARD1, OAZ1, ODC1, OGDH, OGT, OPN3, OPTN, OSGIN1, OXSR1, P4HA1, P4HA2, PABPC1L, PAK4, PAXBP1, PBXIP1, PCDHGC3, PCGF1, PCIF1, PCK2, PCM1, PCNA, PDE8A, PDGFA, PDIA4, PDK1, PDLIM1, PDLIM4, PDXK, PEG10, PER1, PEX39, PEX5, PFDN2, PFKFB4, PGF, PGK1, PGP, PGPEP1, PGRMC2, PHF14, PHF23, PHLDA2, PIM1, PIM2, PIM3, PINK1, PITX1, PLA2G15, PLAT, PLEK2, PLEKHA2, PLEKHA4, PLIN2, PLIN3, PLK2, PLOD2, PMF1, PML, PMVK, PNISR, PNN, PNPLA6, PNRC1, PODXL, POFUT4, POLE2, POLG, POLR3G, PPIF, PPIG, PPIL3, PPM1H, PPP1R10, PPP1R35, PPP4R2, PRIM1, PRKACA, PRKD2, PROCR, PROS1, PROSER2, PRR7, PRRC2B, PRSS3, PSG4, PSMA1, PSMB10, PTGS2, PTP4A3, PUM3, PYCR1, PYM1, RAB27B, RAB31, RAB5IF, RABAC1, RABGGTB, RAC2, RAD23A, RAD52, RAI14, RAMP1, RANBP2, RARG, RASD1, RASSF4, RASSF8, RAVER1, RBBP8, RBM24, RBM26, RBM38, RBM5, RBM6, RBM7, RBM8A, RBPJ, RCN1, REEP6, RELT, RESF1, RFK, RGMB, RGS4, RHOB, RIDA, RIF1, RIMKLB, RNF126, RNF13, RNF138, RNF149, RNF170, RNF44, ROBO4, ROCK2, ROM1, ROMO1, RPL17, RPL22L1, RPL26, RPL28, RPL36A, RPP25L, RPS17, RRAS, RSKR, RSRC2, RUSC1, RUSC2, RWDD1, RWDD3, S100A16, S100A2, S100A4, S100A6, S1PR3, SACS, SAMHD1, SAT1, SAT2, SBNO2, SCD, SDAD1, SDC1, SDCCAG8, SDF2L1, SDHD, SEC14L1, SEC24D, SEMA4B, SEMA7A, SENP3, SEPTIN7, SEPTIN9, SERPINB1, SERPINB2, SERPINB7, SERPINB8, SF3A2, SFN, SFPQ, SFR1, SGK1, SGO2, SH3BGRL, SH3GL1, SIGLEC15, SIPA1, SIRPA, SIRPB1, SIX1, SKA1, SKA2, SKA3, SLAIN1, SLC16A2, SLC16A6, SLC17A9, SLC25A1, SLC25A22, SLC25A23, SLC25A27, SLC25A36, SLC25A46, SLC2A1, SLC30A9, SLC33A2, SLC35A5, SLC38A2, SLC39A14, SLC43A3, SLC4A7, SLC52A2, SLC6A9, SLCO1B3, SLTM, SLU7, SMAD7, SMAD9, SMARCAD1, SMC2, SMC3, SMC4, SMC5, SMC6, SMIM14, SMIM19, SMOX, SNX5, SOD2, SPA17, SPAG4, SPANXB1, SPC25, SPDL1, SPG7, SPHK1, SPOCK1, SPRY2, SPRY4, SQLE, SRBD1, SREBF2, SREK1, SRGN, SRP9, SRSF11, SRSF3, SRSF5, SRSF6, SSB, SSBP1, STARD4, STAT1, STAT3, STC1, STK17A, STRN4, STUB1, STX1A, STXBP3, STYK1, TAF1C, TAF7, TAGLN, TAGLN3, TAPBP, TARBP1, TASOR, TBC1D17, TBCA, TBL2, TCEAL1, TCEAL4, TCEAL8, TCEAL9, TEAD2, TECR, TEFM, TEX264, TFAP2A, TFPI2, TGFB1, TGIF1, THAP5, THAP6, THBS1, THOC2, THRAP3, TIMM29, TIPARP, TKT, TLE1, TLE3, TM2D1, TM4SF1, TMEM116, TMEM156, TMEM158, TMEM160, TMEM184B, TMEM218, TMEM223, TMEM256, TMEM39A, TMEM45A, TMEM50B, TMEM54, TMX1, TMX3, TNFAIP8, TNFRSF1A, TNFRSF25, TNFSF9, TNK2, TNS3, TPR, TPRA1, TPRKB, TRAF4, TRAF5, TRAM1, TRAPPC6B, TRIM36, TRIM47, TRIP10, TRMT10C, TRMT13, TRMT6, TRNT1, TSC22D2, TSC22D3, TTC12, TTC3, TTYH3, TUBA1A, TXNDC5, TXNDC9, TXNIP, TXNL1, TXNRD1, TYW3, U2SURP, UACA, UBE2D4, UBE2E1, UBE2G2, UBE2L6, UBE2S, UBTD1, UCK1, UCP2, UGDH, UGGT2, UPF1, UPF3A, UQCC6, USP11, USP16, USP36, VARS1, VAT1, VEGFA, VEGFB, VMA21, VRK1, WASHC3, WBP2, WDR73, WDR83, WIPI1, WSB1, XAB2, XBP1, XDH, YDJC, YRDC, ZBED11, ZBTB38, ZDHHC17, ZEB1, ZFAND1, ZFP36, ZFP36L1, ZFP64, ZFPL1, ZFYVE21, ZMAT2, ZNF143, ZNF195, ZNF22, ZNF226, ZNF28, ZNF292, ZNF3, ZNF302, ZNF331, ZNF337, ZNF395, ZNF439, ZNF480, ZNF544, ZNF566, ZNF579, ZNF580, ZNF621, ZNF623, ZNF638, ZNF655, ZNF672, ZNF675, ZNF692, ZNF700, ZNF721, ZNF75A, ZNF770, ZNF787, ZNF83, ZNF84, ZZZ3
